Paper: PMC5511840
Source: Rummagene, which extracts columns of genes from supplementary tables. Genes are given as human symbols even where the study used another organism, and not in the table's order.

Column: fphar-08-00468.nxml--
Caption: Tables 3–**5**  Proposed structure, retention time, HRMS data and predicted sum formulas of the compounds tentatively identified in the extract of the rhizomes of Kaempferia galanga (KgalE)K1K2K3K4K5K6K7K8K9K10K11K12
Genes (7): KRT7, KRT10, KRT5, KRT3, KRT4, KRT1, KRT9
